Paper: PMC9828578
Source: Rummagene, which extracts columns of genes from supplementary tables. Genes are given as human symbols even where the study used another organism, and not in the table's order.

Column: CNCR-128-3929-s003.docx-0-HSC
Caption: 2 based on comparing cluster‐specific genes with reported lineage signature genes (Figure 1B–D, Table **S1**)  Supporting Information S1  Click here for additional data file
Genes (5): CRHBP HMGA2 HOPX IDS TFPI

Column: CNCR-128-3929-s003.docx-0-GMP
Caption: 2 based on comparing cluster‐specific genes with reported lineage signature genes (Figure 1B–D, Table **S1**)  Supporting Information S1  Click here for additional data file
Genes (11): C1QTNF4 CALR CFD CLEC11A CYBA HCST IGFBP7 MGST1 MPO RNASE2 TYROBP

Column: CNCR-128-3929-s003.docx-0-ETP
Caption: 2 based on comparing cluster‐specific genes with reported lineage signature genes (Figure 1B–D, Table **S1**)  Supporting Information S1  Click here for additional data file
Genes (7): ASF1B CDCA5 CDKN3 CENPM GINS2 RRM1 SPC25

Column: CNCR-128-3929-s003.docx-0-MEP
Caption: 2 based on comparing cluster‐specific genes with reported lineage signature genes (Figure 1B–D, Table **S1**)  Supporting Information S1  Click here for additional data file
Genes (10): BLVRB CTNNBL1 CYTL1 GATA2 GMPR PDZD8 PKIG PLIN2 SLC40A1 TPM1

Column: CNCR-128-3929-s003.docx-0-ProB
Caption: 2 based on comparing cluster‐specific genes with reported lineage signature genes (Figure 1B–D, Table **S1**)  Supporting Information S1  Click here for additional data file
Genes (8): CD79A CD79B CYGB DNTT FOXP1 LTB NPY RBM38

Column: CNCR-128-3929-s001.xlsx-GMP-1-0_diff_significant-Supplemental_table_5_Different_expression_gene_list_of_GMP-1-0; CNCR-128-3929-s001.xlsx-GMP-1-0_diff_significant-Unnamed_1
Caption: Table S4  Click here for additional data file
Genes (106): AHNAK ALOX5AP ANXA1 ANXA2 ATP5F1E BAZ1A BEX1 BMPR1B BRINP3 CACNA2D4 CALCOCO2 CAPG CCL5 CCN2 CD63 CD9 CDK6 CFD CLEC2B CLU COL2A1 COL6A2 CRIP1 CST3 CSTB DAD1 DAPL1 DBI DDX17 DNAJC1 DYNLL1 EMP3 FAM177A1 FBXL17 FCER1G FCGR1A FCGRT FLNA GABARAP GNG11 GRN GSN HMGN3 HOXA10 IFI6 IFITM2 IFITM3 IRX3 KLF2 KLRB1 LAT LGALS1 LMNA LMO4 LY6E MARCKSL1 MDK MEF2C MT1E MT1F MT1X MT2A MYB MYL12A MYL6 NCAM2 NDUFA8 NDUFB1 NICOL1 P2RY1 PDLIM1 PGM2L1 PRDX5 PTMS PTPN6 PYCARD RAB13 RAC1 RHOBTB3 RHOC S100A10 S100A11 S100A16 S100A4 S100A6 SELENOP SH3BGRL3 SKAP2 SOCS2 SRGN SSR4 STING1 TAGLN2 TENT5A TIMP1 TLE5 TMSB10 TPM2 TUBA1A UCP2 VAMP5 VIM VMP1 YBX3 ZEB2 ZNF503
